Paper: PMC9716251
Gene lists read by software from the paper's tables and supplementary files (Rummagene). Names were converted to human gene symbols, whatever the organism studied; row order is not kept.

Column: cd-22-0196_supplementary_methods_suppsm1.docx-0-Markers
Caption: Click here for additional data file
Genes (13): BAG3 CCNB2 CXCL10 F13A1 FCGBP FCN1 GADD45G GINS2 IL32 MANF SEMA5A TF TPM2

Column: cd-22-0196_supplementary_table_3_suppst3.xlsx-Sheet1-Tumor_metastasis-like_signatures
Caption: Click here for additional data file
Genes (16): ANGPT2 CSF1 EGF EREG MMP1 MMP10 MMP2 MMP3 PTGS2 SNAI1 SNAI2 TGFB1 TWIST1 VEGFA ZEB1 ZEB2

Column: cd-22-0196_supplementary_table_1_suppst1.xlsx-NES_Gene_Set-1_NES_gene_set
Caption: Click here for additional data file
Genes (13): ANXA1 ATF5 CAV1 CD44 CEBPB FOSL2 LGALS1 LGALS3 NES S100A10 SERPINH1 SPP1 VIM

Column: cd-22-0196_supplementary_table_2_suppst2.xlsx-Sheet1-The_mass_cytometry_antibodies
Caption: Click here for additional data file
Genes (29): CCR5 CCR7 CD19 CD274 CD28 CD33 CD34 CD38 CD4 CD44 CD68 CD69 CD8A CDH5 CTLA4 CX3CR1 CXCR3 ENTPD1 FUT4 ICOS IL7R MCAM MRC1 MSR1 NCAM1 PECAM1 PROM1 PTPRC SIGLEC1
